Paper: PMC2680922
Source: Rummagene, which extracts columns of genes from supplementary tables. Genes are given as human symbols even where the study used another organism, and not in the table's order.

Column: v1.xml-Table_1-Symbol
Genes (8): CALM2, EMP1, GLUL, KRT14, KRT6A, MMP1, TRIM24, UMOD

Column: v1.xml-Table_3-Gene
Genes (6): CALM2, EMP1, GLUL, KRT14, MMP1, UMOD
